Paper: PMC4441606
Source: Rummagene, which extracts columns of genes from supplementary tables. Genes are given as human symbols even where the study used another organism, and not in the table's order.

Column: STEM-33-1771-s001.docx-0-Name
Caption: Supplementary Information Figures and Legends  Click here for additional data file
Genes (6): ATRX CD99 CTNNB1 HPRT1 RBMY1D SRY
